Paper: PMC5052669
Source: Rummagene, which extracts columns of genes from supplementary tables. Genes are given as human symbols even where the study used another organism, and not in the table's order.

Column: ncomms12791-s4.xlsx-Supp_Data_3-Unnamed_1
Caption: Supplementary Data 3Top Correlated Genes
Genes (6): BMPR1B, CEP55, CGA, FRMD8, NEURL3, SLC12A9

Column: ncomms12791-s4.xlsx-Supp_Data_3-Unnamed_2
Caption: Supplementary Data 3Top Correlated Genes
Genes (9): ANKRD9, CAPS, DLGAP5, HEMK1, HOXC11, ITGAE, LAMA3, RSRC2, TRIP6

Column: ncomms12791-s4.xlsx-Supp_Data_3-Unnamed_3
Caption: Supplementary Data 3Top Correlated Genes
Genes (10): BUB1, DNAJC18, GPRASP3, HOXC5, KCNJ3, LUC7L, NHERF1, SNRPA1, SRRT, ZCCHC8

Column: ncomms12791-s4.xlsx-Supp_Data_3-Unnamed_4
Caption: Supplementary Data 3Top Correlated Genes
Genes (10): ANKRA2, BOD1, EXO1, GPRASP2, HOXC13, HSF4, KDM4B, P4HTM, SPATA24, TLCD1

Column: ncomms12791-s4.xlsx-Supp_Data_3-Unnamed_5
Caption: Supplementary Data 3Top Correlated Genes
Genes (10): COX6C, FANCC, GNPTG, HOXC10, INSYN2A, KIF11, MAT2A, NOL3, RASSF6, SLC23A1

Column: ncomms12791-s4.xlsx-Supp_Data_3-Unnamed_6
Caption: Supplementary Data 3Top Correlated Genes
Genes (8): EIF3H, EML2, GRINA, PSEN2, RACGAP1, TNK2, TTC14, TYMP

Column: ncomms12791-s4.xlsx-Supp_Data_3-Unnamed_7
Caption: Supplementary Data 3Top Correlated Genes
Genes (10): CENPF, COG7, HOXC8, PLEC, RBM12B, RNF111, SERPINI1, SPATC1, TMEM44, ZMYND19

Column: ncomms12791-s4.xlsx-Supp_Data_3-Unnamed_8
Caption: Supplementary Data 3Top Correlated Genes
Genes (10): ACAD10, BDKRB1, C1QTNF6, FOXM1, HEYL, HOXC6, KDM5C, MTARC2, PPIA, TTLL3

Column: ncomms12791-s4.xlsx-Supp_Data_3-Unnamed_9
Caption: Supplementary Data 3Top Correlated Genes
Genes (9): CFAP44, DYRK4, ENGASE, GRIA2, HOXC4, HSPB1, POLR3E, RABL2A, TPX2

Column: ncomms12791-s4.xlsx-Supp_Data_3-Unnamed_10
Caption: Supplementary Data 3Top Correlated Genes
Genes (8): AGAP6, BUB1B, CCDC39, HOXC4, PAQR3, PLA2G6, RAMP1, ZMYND19

Column: ncomms12791-s4.xlsx-Supp_Data_3-Unnamed_11
Caption: Supplementary Data 3Top Correlated Genes
Genes (10): ARMCX4, BAIAP2L2, COG4, HOXC12, HSD17B12, LMNB1, MAN2C1, PALM, RNF185, SFI1

Column: ncomms12791-s4.xlsx-Supp_Data_3-Unnamed_12
Caption: Supplementary Data 3Top Correlated Genes
Genes (9): ATP5F1D, CHAF1B, FAM25A, GGN, KSR1, SLC16A8, TMC6, TMEM184B, VAMP1

Column: ncomms12791-s4.xlsx-Supp_Data_3-Unnamed_13
Caption: Supplementary Data 3Top Correlated Genes
Genes (10): ACTR10, AZIN1, ESPL1, LENG8, MAMSTR, MBD4, MIDN, MLPH, SQLE, WDR6

Column: ncomms12791-s4.xlsx-Supp_Data_3-Unnamed_14
Caption: Supplementary Data 3Top Correlated Genes
Genes (8): CIRBP, EXO1, HSD17B4, MARK3, MCM2, RASIP1, SLC17A9, ZNF444

Column: ncomms12791-s4.xlsx-Supp_Data_3-Unnamed_15
Caption: Supplementary Data 3Top Correlated Genes
Genes (9): CCDC30, CFAP70, EIF2S3, MS4A7, PEX5L, SLC10A3, VASH2, VPS33B, ZFTRAF1

Column: ncomms12791-s4.xlsx-Supp_Data_3-Unnamed_16
Caption: Supplementary Data 3Top Correlated Genes
Genes (10): ADCY6, DLGAP1, DNAJC9, PPIH, PRC1, PYCR3, SHCBP1, SLC24A3, TRIM25, UBL4A

Column: ncomms12791-s4.xlsx-Supp_Data_3-Unnamed_17
Caption: Supplementary Data 3Top Correlated Genes
Genes (7): AFF3, CFAP65, IL34, KRT8, NCAPG, YBX1, ZFP36

Column: ncomms12791-s4.xlsx-Supp_Data_3-Unnamed_18
Caption: Supplementary Data 3Top Correlated Genes
Genes (9): AURKA, BICC1, DPH7, GASK1B, IPO13, PLEKHG2, RABEP1, RAD54L, SON

Column: ncomms12791-s4.xlsx-Supp_Data_3-Unnamed_19
Caption: Supplementary Data 3Top Correlated Genes
Genes (9): ANXA9, DPH2, DTL, GLYATL2, MAP3K12, MAPK8IP3, MAPRE2, TRPM4, YKT6

Column: ncomms12791-s4.xlsx-Supp_Data_3-Unnamed_20
Caption: Supplementary Data 3Top Correlated Genes
Genes (10): ATP6V0B, HNRNPH1, IL34, LRFN2, OLFML1, RNF111, SCYL1, SEPTIN8, SLC25A22, TMEM129

Column: ncomms12791-s4.xlsx-Supp_Data_3-Unnamed_21
Caption: Supplementary Data 3Top Correlated Genes
Genes (8): B4GALT2, CCNB2, CEND1, D2HGDH, PPFIBP2, PREPL, PTPN1, SLBP

Column: ncomms12791-s4.xlsx-Supp_Data_3-Unnamed_22
Caption: Supplementary Data 3Top Correlated Genes
Genes (9): CCDC24, GAL3ST2, GLT8D2, KIAA2013, LENG8, MELK, NCBP2, NF1, P4HTM

Column: ncomms12791-s4.xlsx-Supp_Data_3-Unnamed_23
Caption: Supplementary Data 3Top Correlated Genes
Genes (10): CDCA8, ETNK2, FMOD, ITGA6, OPN3, PCBP2, PCOLCE, RPLP2, RUNDC1, TRANK1

Column: ncomms12791-s4.xlsx-Supp_Data_3-Unnamed_24
Caption: Supplementary Data 3Top Correlated Genes
Genes (10): CCDC160, CPLX1, HOXD8, JPH1, KIF2C, MTHFD2, NAA20, NR1H3, PNPLA2, RPL27

Column: ncomms12791-s4.xlsx-Supp_Data_3-Unnamed_25
Caption: Supplementary Data 3Top Correlated Genes
Genes (8): BBS4, CRACR2B, CST9, ESPL1, GPRIN2, IQGAP3, MADD, PRDX1

Column: ncomms12791-s4.xlsx-Supp_Data_3-Unnamed_26
Caption: Supplementary Data 3Top Correlated Genes
Genes (10): ARNT2, BLM, CD151, ERMAP, LRRC39, MTARC2, PDE6B, ST8SIA6, SULT2B1, ZNF837

Column: ncomms12791-s4.xlsx-Supp_Data_3-Unnamed_27
Caption: Supplementary Data 3Top Correlated Genes
Genes (10): CACNB2, EIF4E1B, FAIM2, FOXH1, KRT5, MYL5, PAQR5, TEAD2, TMEM44, ZNF691

Column: ncomms12791-s4.xlsx-Supp_Data_3-Unnamed_28
Caption: Supplementary Data 3Top Correlated Genes
Genes (10): ABCA5, COXFA4L2, FUS, HOXD3, KIF23, MXD4, SLC60A1, TOP1MT, TSPAN17, VCF1

Column: ncomms12791-s4.xlsx-Supp_Data_3-Unnamed_29
Caption: Supplementary Data 3Top Correlated Genes
Genes (9): ADCY4, CDC25A, FCGRT, FHIT, HAUS3, PACS1, PEDS1, SPINT2, VPS13B

Column: ncomms12791-s4.xlsx-Supp_Data_3-Unnamed_30
Caption: Supplementary Data 3Top Correlated Genes
Genes (10): ARHGAP32, ITFG2, LMO4, NUF2, RCAN1, RCN3, SLC25A1, SPSB3, STARD3, ZSCAN16

Column: ncomms12791-s4.xlsx-Supp_Data_3-Unnamed_31
Caption: Supplementary Data 3Top Correlated Genes
Genes (10): CLK3, CUX1, EXOSC9, GPAT4, KCNE1, PPP1R1B, RRM2, SAT1, TBX1, TMEM97

Column: ncomms12791-s4.xlsx-Supp_Data_3-Unnamed_32
Caption: Supplementary Data 3Top Correlated Genes
Genes (9): CPT1C, HASPIN, INTS5, LZTS2, NOXA1, POLE, QPRT, SDC1, TTC14

Column: ncomms12791-s4.xlsx-Supp_Data_3-Unnamed_33
Caption: Supplementary Data 3Top Correlated Genes
Genes (9): ATP5MC2, DBF4, DDX5, DIS3, GANAB, NPLOC4, PODNL1, RBM25, VANGL2

Column: ncomms12791-s4.xlsx-Supp_Data_3-Unnamed_34
Caption: Supplementary Data 3Top Correlated Genes
Genes (7): AKAP9, B3GAT3, BIRC5, FANCD2, HNRNPA1, POLG2, TTC12

Column: ncomms12791-s4.xlsx-Supp_Data_3-Unnamed_35
Caption: Supplementary Data 3Top Correlated Genes
Genes (10): ARID5A, CCNE2, CDC45, DDX5, NBR1, PRPF3, RASL11A, SLC35B1, TMUB1, ZNF410

Column: ncomms12791-s4.xlsx-Supp_Data_3-Unnamed_36
Caption: Supplementary Data 3Top Correlated Genes
Genes (8): BPTF, ENPP5, FASTK, INTS8, MIX23, POLG2, RAB37, TMEM106A

Column: ncomms12791-s4.xlsx-Supp_Data_3-Unnamed_37
Caption: Supplementary Data 3Top Correlated Genes
Genes (8): FGFR1, KPNA2, MARCHF3, NPNT, SLC5A9, TMPRSS4, UBXN4, ZDHHC8

Column: ncomms12791-s4.xlsx-Supp_Data_3-Unnamed_38
Caption: Supplementary Data 3Top Correlated Genes
Genes (10): ANKAR, APOA1, BOD1, CCNJL, EME1, EPB41, HNRNPA1, NAGLU, NEK2, ZBTB11

Column: ncomms12791-s4.xlsx-Supp_Data_3-Unnamed_39
Caption: Supplementary Data 3Top Correlated Genes
Genes (10): DMAC2L, EAF2, ERCC6L, HSD17B1, IRX1, LRIG3, RC3H1, SERPINA5, TMEM175, ZNF596

Column: ncomms12791-s4.xlsx-Supp_Data_3-Unnamed_40
Caption: Supplementary Data 3Top Correlated Genes
Genes (9): DHRS2, DHX15, IZUMO1, METTL13, MIP, PHGR1, SLC15A2, SLC23A1, TES

Column: ncomms12791-s4.xlsx-Supp_Data_3-Unnamed_41
Caption: Supplementary Data 3Top Correlated Genes
Genes (9): CDK5RAP2, CNTD1, DISP2, HNRNPA2B1, RASIP1, RDH16, SPATA24, TIMELESS, WWC3

Column: ncomms12791-s4.xlsx-Supp_Data_3-Unnamed_42
Caption: Supplementary Data 3Top Correlated Genes
Genes (10): AMZ1, CDCA5, DNAJC18, LETM1, MAMSTR, MSL3, NEURL1, PLEKHH3, UBA7, ZNF783

Column: ncomms12791-s4.xlsx-Supp_Data_3-Unnamed_43
Caption: Supplementary Data 3Top Correlated Genes
Genes (10): CCDC159, FBXL6, HNRNPH1, KHDC4, KIF20A, NCOR2, SPTAN1, STIM2, TEAD2, TRIM54

Column: ncomms12791-s4.xlsx-Supp_Data_3-Unnamed_44
Caption: Supplementary Data 3Top Correlated Genes
Genes (9): NCAPG2, NECAP1, NFIL3, PER2, PLPPR2, RIT1, TNIP2, TRIM7, TYW2

Column: ncomms12791-s4.xlsx-Supp_Data_3-Unnamed_45
Caption: Supplementary Data 3Top Correlated Genes
Genes (9): ATP5F1D, GAS1, GLRB, GLYR1, IGSF21, KLHL22, RECQL5, STIL, VPS52

Column: ncomms12791-s4.xlsx-Supp_Data_3-Unnamed_46
Caption: Supplementary Data 3Top Correlated Genes
Genes (10): BTBD19, CCDC191, CYRIB, MIDN, NUP88, PAQR5, PHF20L1, PRR11, RNF111, ROGDI

Column: ncomms12791-s4.xlsx-Supp_Data_3-Unnamed_47
Caption: Supplementary Data 3Top Correlated Genes
Genes (10): ACSL5, CENPN, CIRBP, CSKMT, DMPK, DSCC1, GLTP, KIF23, MYO19, RAB40C

Column: ncomms12791-s4.xlsx-Supp_Data_3-Unnamed_48
Caption: Supplementary Data 3Top Correlated Genes
Genes (7): DRC8, PRR3, SH3BP5L, TAF2, TCTN1, TUBA1C, TUBGCP2

Column: ncomms12791-s4.xlsx-Supp_Data_3-Unnamed_49
Caption: Supplementary Data 3Top Correlated Genes
Genes (10): ADAM8, BDH2, CHST7, KNTC1, PDPK1, RREB1, STRADA, THSD4, YWHAZ, ZCCHC9

Column: ncomms12791-s4.xlsx-Supp_Data_3-Unnamed_50
Caption: Supplementary Data 3Top Correlated Genes
Genes (10): CCR3, DST, KMO, LIMD2, MUC1, NCAPH, SLC25A22, UBA5, USP4, XPO1

Column: ncomms12791-s4.xlsx-Supp_Data_3-Unnamed_51
Caption: Supplementary Data 3Top Correlated Genes
Genes (10): CEND1, DECR2, DHX34, ELOC, GGT6, OPTN, PDLIM7, SCG5, THBS3, TOP3B

Column: ncomms12791-s4.xlsx-Supp_Data_3-Unnamed_52
Caption: Supplementary Data 3Top Correlated Genes
Genes (9): GDI2, MCM10, MTFR1, MVD, MYBBP1A, NCOR2, NFIB, PPM1F, STRADA

Column: ncomms12791-s4.xlsx-Supp_Data_3-Unnamed_53
Caption: Supplementary Data 3Top Correlated Genes
Genes (9): ACTL6A, ANKRD28, CYBA, GNAI2, LIMD2, MYBL1, SHCBP1, TBX20, USE1

Column: ncomms12791-s4.xlsx-Supp_Data_3-Unnamed_54
Caption: Supplementary Data 3Top Correlated Genes
Genes (8): DDX52, FCSK, HSPA14, MIB2, MYO9B, POLR2K, S100A11, SEMA3B

Column: ncomms12791-s4.xlsx-Supp_Data_3-Unnamed_55
Caption: Supplementary Data 3Top Correlated Genes
Genes (10): CCDC125, CST9L, LRRC31, MAFA, MMP23B, NPRL2, PDE7A, SEC61B, SUV39H2, SYNRG

Column: ncomms12791-s4.xlsx-Supp_Data_3-Unnamed_56
Caption: Supplementary Data 3Top Correlated Genes
Genes (10): DEPDC1, IDH3B, NR3C1, REPIN1, SNRNP70, TMEM45A, TPH1, TRAPPC9, TREH, ZMYND10

Column: ncomms12791-s4.xlsx-Supp_Data_3-Unnamed_57
Caption: Supplementary Data 3Top Correlated Genes
Genes (7): ADPGK, HOXC8, LRRC59, RASSF1, SGO2, UBR5, ZNF224

Column: ncomms12791-s4.xlsx-Supp_Data_3-Unnamed_58
Caption: Supplementary Data 3Top Correlated Genes
Genes (9): CCAR2, CISH, GPSM2, MAST4, MEF2D, MRPL27, SCARF2, SENP5, TUSC2

Column: ncomms12791-s4.xlsx-Supp_Data_3-Unnamed_59
Caption: Supplementary Data 3Top Correlated Genes
Genes (10): CISD3, CYP4Z1, EIF4G1, ESCO2, GPR146, HNRNPA1, LAMB1, NUCB2, PGAM5, SLC25A26

Column: ncomms12791-s4.xlsx-Supp_Data_3-Unnamed_60
Caption: Supplementary Data 3Top Correlated Genes
Genes (10): CYSLTR1, FAM131A, GTF3C2, IP6K2, MCM7, MYBL2, PLEKHG4B, SLC17A7, STAG3, TMUB2

Column: ncomms12791-s4.xlsx-Supp_Data_3-Unnamed_61
Caption: Supplementary Data 3Top Correlated Genes
Genes (9): CLSPN, DGAT1, KMT5C, MMP2, MPV17, PWWP2A, SYT17, TPRG1, TRIM41

Column: ncomms12791-s4.xlsx-Supp_Data_3-Unnamed_62
Caption: Supplementary Data 3Top Correlated Genes
Genes (7): ABCB7, KALRN, LPCAT2, SUPT6H, TNIP1, UBP1, UCN

Column: ncomms12791-s4.xlsx-Supp_Data_3-Unnamed_63
Caption: Supplementary Data 3Top Correlated Genes
Genes (10): AKT2, DNTTIP1, DPY19L3, ECHDC2, KIF15, NADSYN1, PRSS16, TMEM42, VPS37B, WRNIP1

Column: ncomms12791-s4.xlsx-Supp_Data_3-Unnamed_64
Caption: Supplementary Data 3Top Correlated Genes
Genes (9): ARVCF, CCNB1, CCNP, DDX5, PPIB, PRICKLE4, UBE2C, UPK1A, WDR19

Column: ncomms12791-s4.xlsx-Supp_Data_3-Unnamed_65
Caption: Supplementary Data 3Top Correlated Genes
Genes (8): ADCY5, CCNF, CSNK1G1, GGA2, GPM6B, POLG2, SLC25A37, ZNF589

Column: ncomms12791-s4.xlsx-Supp_Data_3-Unnamed_66
Caption: Supplementary Data 3Top Correlated Genes
Genes (9): ADCYAP1, ENGASE, FBXO9, FN1, GMPR, GORASP1, LRRC43, MRPS33, PELI3

Column: ncomms12791-s4.xlsx-Supp_Data_3-Unnamed_67
Caption: Supplementary Data 3Top Correlated Genes
Genes (10): B3GNT4, CA12, DMPK, DPP3, GTF2I, IFT172, MTDH, NR2F1, SBNO1, WDR76

Column: ncomms12791-s4.xlsx-Supp_Data_3-Unnamed_68
Caption: Supplementary Data 3Top Correlated Genes
Genes (10): BCAS4, DECR2, MSH6, NCOR2, PRPSAP1, SASH1, SCUBE2, TMEM25, TRMU, ZFTRAF1

Column: ncomms12791-s4.xlsx-Supp_Data_3-Unnamed_69
Caption: Supplementary Data 3Top Correlated Genes
Genes (10): CFAP57, EFHC1, GNG12, HJURP, MLN, QRICH2, RAB20, RPL30, STXBP5, TNIP2

Column: ncomms12791-s4.xlsx-Supp_Data_3-Unnamed_70
Caption: Supplementary Data 3Top Correlated Genes
Genes (9): CD99, CKS2, GLT8D1, LEMD2, MCM6, PCGF5, PRCD, RELL1, TBX1

Column: ncomms12791-s4.xlsx-Supp_Data_3-Unnamed_71
Caption: Supplementary Data 3Top Correlated Genes
Genes (9): AKAP8, CBX2, CDH7, CHAF1A, HERPUD2, LAMB2, SACK1H, SECISBP2, TBX10

Column: ncomms12791-s4.xlsx-Supp_Data_3-Unnamed_72
Caption: Supplementary Data 3Top Correlated Genes
Genes (10): AKAP8L, FAM193B, KCNK15, NRBP1, NUDT8, RBM20, SEC24B, SMC2, UBE2D3, USP19

Column: ncomms12791-s4.xlsx-Supp_Data_3-Unnamed_73
Caption: Supplementary Data 3Top Correlated Genes
Genes (8): DDX41, FLCN, GUK1, KRTCAP3, TNS2, WASHC5, WIZ, ZNF367

Column: ncomms12791-s4.xlsx-Supp_Data_3-Unnamed_74
Caption: Supplementary Data 3Top Correlated Genes
Genes (10): ARMCX3, DOK3, LAMB3, NUP155, NUP62, RASAL3, RNF139, SF1, TPO, TRIM37

Column: ncomms12791-s4.xlsx-Supp_Data_3-Unnamed_75
Caption: Supplementary Data 3Top Correlated Genes
Genes (10): BICDL2, CCDC27, COX6C, EPN3, IMPA1, MAP3K10, MXD4, POLQ, RAI2, TWIST2

Column: ncomms12791-s4.xlsx-Supp_Data_3-Unnamed_76
Caption: Supplementary Data 3Top Correlated Genes
Genes (10): ALDH1A3, BDH2, DLGAP1, HAUS3, IL17RE, MYO18A, SLC25A16, SLC47A1, TIAM1, TRIM52

Column: ncomms12791-s4.xlsx-Supp_Data_3-Unnamed_77
Caption: Supplementary Data 3Top Correlated Genes
Genes (8): ANKRD30A, DNA2, HAND2, IL17RC, POGK, RACK1, RGS12, ZFX

Column: ncomms12791-s4.xlsx-Supp_Data_3-Unnamed_78
Caption: Supplementary Data 3Top Correlated Genes
Genes (10): CALD1, CLTA, CRELD1, FAM178B, HGFAC, KCND3, KIF18A, MRPL36, PTK2, VEZT

Column: ncomms12791-s4.xlsx-Supp_Data_3-Unnamed_79
Caption: Supplementary Data 3Top Correlated Genes
Genes (10): AAAS, DMAC2, DZIP1, FCRLB, KIF20B, PAK1IP1, PFDN4, PISD, SEMA4C, TTC21A

Column: ncomms12791-s4.xlsx-Supp_Data_3-Unnamed_80
Caption: Supplementary Data 3Top Correlated Genes
Genes (10): ANKRD39, B3GNT8, MRTFB, NSD3, PAFAH2, PCF11, PPP1R3G, TCERG1, TRPC4AP, ZNF250

Column: ncomms12791-s4.xlsx-Supp_Data_3-Unnamed_81
Caption: Supplementary Data 3Top Correlated Genes
Genes (10): ADSL, BICD2, CRISP3, EPB41, FAP, GAD1, INTS3, MRPS5, PLPP5, TTK

Column: ncomms12791-s4.xlsx-Supp_Data_3-Unnamed_82
Caption: Supplementary Data 3Top Correlated Genes
Genes (10): CHI3L2, CRISP2, GLI4, KIF14, ORMDL1, PDPN, SGSM3, SLC27A3, SPINK8, STARD10

Column: ncomms12791-s4.xlsx-Supp_Data_3-Unnamed_83
Caption: Supplementary Data 3Top Correlated Genes
Genes (9): CRIM1, KIF4A, NUP93, RHPN1, SLC16A3, SS18, TRAF2, TRIM46, WDR4

Column: ncomms12791-s4.xlsx-Supp_Data_3-Unnamed_84
Caption: Supplementary Data 3Top Correlated Genes
Genes (9): AKAP10, CCNH, GDPD2, GTF3C2, MCRIP2, NF1, PCSK6, SGCE, SPRYD3

Column: ncomms12791-s4.xlsx-Supp_Data_3-Unnamed_85
Caption: Supplementary Data 3Top Correlated Genes
Genes (9): CDK10, CELSR1, DCDC1, E2F8, MPV17, OSR2, PTK7, TSLIG1, WDR90

Column: ncomms12791-s4.xlsx-Supp_Data_3-Unnamed_86
Caption: Supplementary Data 3Top Correlated Genes
Genes (9): CANX, MAD2L1, MAVS, PNPO, RHOT2, RTF1, SLC4A3, UCN, USP6

Column: ncomms12791-s4.xlsx-Supp_Data_3-Unnamed_87
Caption: Supplementary Data 3Top Correlated Genes
Genes (10): CCDC92, CLN6, DEPDC1B, ITPKA, MAML1, NAGK, RHBDL1, SLC5A6, TANC1, ZFP3

Column: ncomms12791-s4.xlsx-Supp_Data_3-Unnamed_88
Caption: Supplementary Data 3Top Correlated Genes
Genes (10): DIAPH3, DLG1, FBXO38, GLO1, MEGF6, NEIL1, NR4A1, PLCB4, RGN, SETD5

Column: ncomms12791-s4.xlsx-Supp_Data_3-Unnamed_89
Caption: Supplementary Data 3Top Correlated Genes
Genes (10): CENPE, CIP2A, IP6K1, LACRT, NIT1, RHOF, SIX6, TMC5, WDR12, ZFYVE28

Column: ncomms12791-s4.xlsx-Supp_Data_3-Unnamed_90
Caption: Supplementary Data 3Top Correlated Genes
Genes (10): ANKS3, DCD, DIDO1, GMPPB, HEMK1, LAMA1, MAST4, MRPL13, PLK4, SYMPK

Column: ncomms12791-s4.xlsx-Supp_Data_3-Unnamed_91
Caption: Supplementary Data 3Top Correlated Genes
Genes (9): ACAD8, BCL11A, DKK1, E2F2, ORAI2, PKP4, SLC7A5, SYBU, ZDHHC17

Column: ncomms12791-s4.xlsx-Supp_Data_3-Unnamed_92
Caption: Supplementary Data 3Top Correlated Genes
Genes (10): EIF4G2, GART, INTS3, MNX1, PDZRN3, RBM6, RGP1, THAP8, UFD1, ZNF696

Column: ncomms12791-s4.xlsx-Supp_Data_3-Unnamed_93
Caption: Supplementary Data 3Top Correlated Genes
Genes (10): CLIP3, EIF4E3, GAS2L3, GTF3C2, KLK4, NPR2, PPAT, SLC27A3, TPX2, WWP2

Column: ncomms12791-s4.xlsx-Supp_Data_3-Unnamed_94
Caption: Supplementary Data 3Top Correlated Genes
Genes (10): AQP6, GDF15, MBOAT7, MLANA, MPV17, NCAPD2, NINL, PNN, RECK, ULK4

Column: ncomms12791-s4.xlsx-Supp_Data_3-Unnamed_95
Caption: Supplementary Data 3Top Correlated Genes
Genes (10): AQP5, ARRDC3, CCDC106, CDK1, DYNLT2, MAPK8IP2, RIPOR3, TCF3, TMC4, UCN

Column: ncomms12791-s4.xlsx-Supp_Data_3-Unnamed_96
Caption: Supplementary Data 3Top Correlated Genes
Genes (10): AKT1S1, CENPL, MPZL2, NDUFB9, SMNDC1, U2AF2, UQCRC2, WDR27, WDR90, ZNF608

Column: ncomms12791-s4.xlsx-Supp_Data_3-Unnamed_97
Caption: Supplementary Data 3Top Correlated Genes
Genes (10): EPN1, GLT8D1, MPZL3, NSD2, RASEF, RHOT2, RYR3, TTC13, UNG, ZNF565

Column: ncomms12791-s4.xlsx-Supp_Data_3-Unnamed_98
Caption: Supplementary Data 3Top Correlated Genes
Genes (9): GINS1, KLC4, MARF1, MED29, NDRG4, PIGG, RBPMS, RHBDL1, RIDA

Column: ncomms12791-s4.xlsx-Supp_Data_3-Unnamed_99
Caption: Supplementary Data 3Top Correlated Genes
Genes (8): ARHGAP11A, C1R, CCDC80, CRYZL1, SETD6, TACO1, ZFP36, ZNF385B

Column: ncomms12791-s4.xlsx-Supp_Data_3-Unnamed_100
Caption: Supplementary Data 3Top Correlated Genes
Genes (10): AKT3, GATAD1, PLEKHG2, TOPBP1, TRAPPC9, TRIP13, TRPV6, TTLL11, ZGPAT, ZNF736

Column: ncomms12791-s4.xlsx-Supp_Data_3-Unnamed_101
Caption: Supplementary Data 3Top Correlated Genes
Genes (10): CASC3, CDK10, CHERP, GLI4, NDUFB9, NFATC2IP, PBK, RAD51AP1, STAG3, TSPAN2

Column: ncomms12791-s4.xlsx-Supp_Data_3-Unnamed_102
Caption: Supplementary Data 3Top Correlated Genes
Genes (9): ATG12, CCDC159, FAM167B, MYO19, NDC80, NONO, PKP4, RAPGEFL1, SRPX

Column: ncomms12791-s4.xlsx-Supp_Data_3-Unnamed_103
Caption: Supplementary Data 3Top Correlated Genes
Genes (8): CCDC191, CKS1B, CREBBP, ITGB1BP2, LCK, PLPPR2, TMEM70, TMEM8B

Column: ncomms12791-s4.xlsx-Supp_Data_3-Unnamed_104
Caption: Supplementary Data 3Top Correlated Genes
Genes (8): APBB3, HDAC1, INTS3, NBEA, NTN4, PKMYT1, TUBA1B, UQCRFS1

Column: ncomms12791-s4.xlsx-Supp_Data_3-Unnamed_105
Caption: Supplementary Data 3Top Correlated Genes
Genes (9): AMOTL1, GINS1, IQCJ, NNAT, RAD51, RETREG3, SEZ6L, SLC27A3, TRIM52

Column: ncomms12791-s4.xlsx-Supp_Data_3-Unnamed_106
Caption: Supplementary Data 3Top Correlated Genes
Genes (9): AMY2B, DHRS12, GRIA2, KDM6A, PSMC3IP, RACK1, RPLP2, SLC25A10, TCF19

Column: ncomms12791-s4.xlsx-Supp_Data_3-Unnamed_107
Caption: Supplementary Data 3Top Correlated Genes
Genes (9): ARL9, CS, LRRC61, PNPLA2, POLQ, PSMD5, RPAIN, SHF, SMARCA2

Column: ncomms12791-s4.xlsx-Supp_Data_3-Unnamed_108
Caption: Supplementary Data 3Top Correlated Genes
Genes (10): ANLN, ATP5MC2, CRACR2B, FGF13, MEIS1, PDLIM5, SAP30L, SEMA4C, SMC4, TAF1

Column: ncomms12791-s4.xlsx-Supp_Data_3-Unnamed_109
Caption: Supplementary Data 3Top Correlated Genes
Genes (10): ASB1, CD151, CEPT1, DAB2IP, EMILIN2, MCM4, OGT, THAP6, TUBG1, VSNL1

Column: ncomms12791-s4.xlsx-Supp_Data_3-Unnamed_110
Caption: Supplementary Data 3Top Correlated Genes
Genes (10): ANKRD39, CCNE2, ENTPD6, GCNA, IFT25, PARP11, PCSK7, PSMD1, SORD, SPN

Column: ncomms12791-s4.xlsx-Supp_Data_3-Unnamed_111
Caption: Supplementary Data 3Top Correlated Genes
Genes (9): CFLAR, DNASE1, FANCI, GTF3C1, PADI2, SEPHS2, SIK3, SORBS3, UBE2D3

Column: ncomms12791-s4.xlsx-Supp_Data_3-Unnamed_112
Caption: Supplementary Data 3Top Correlated Genes
Genes (10): DNMT1, HERC3, HES6, IFT20, LIMCH1, MAPK8IP1, MIA3, MLPH, SOX13, TMEM102

Column: ncomms12791-s4.xlsx-Supp_Data_3-Unnamed_113
Caption: Supplementary Data 3Top Correlated Genes
Genes (10): CHRNB1, GRIPAP1, NLRC3, NPL, NR4A2, PDE4D, TLL1, TNFAIP1, TRNT1, USP18

Column: ncomms12791-s4.xlsx-Supp_Data_3-Unnamed_114
Caption: Supplementary Data 3Top Correlated Genes
Genes (10): BICDL1, DHX9, KCND1, LENG8, NOSTRIN, PCNX3, SCRIB, SNRNP35, TAF15, ZNG1F

Column: ncomms12791-s4.xlsx-Supp_Data_3-Unnamed_115
Caption: Supplementary Data 3Top Correlated Genes
Genes (10): ADHFE1, FBXO22, MEGF6, OTUD5, PTPRA, SIPA1, SLC67A1, SORBS1, SPTBN4, TEX10

Column: ncomms12791-s4.xlsx-Supp_Data_3-Unnamed_116
Caption: Supplementary Data 3Top Correlated Genes
Genes (9): CCN1, GNRH2, HDAC7, HMMR, PIM2, PPRC1, SHKBP1, UBL5, WAC

Column: ncomms12791-s4.xlsx-Supp_Data_3-Unnamed_117
Caption: Supplementary Data 3Top Correlated Genes
Genes (8): FEN1, FGFR3, HSPBP1, LIMS2, MRPS26, PNPLA7, SLC35A2, SPART

Column: ncomms12791-s4.xlsx-Supp_Data_3-Unnamed_118
Caption: Supplementary Data 3Top Correlated Genes
Genes (8): ACAP3, GLYR1, JRKL, NAV2, OXT, PHIP, TRH, URB2

Column: ncomms12791-s4.xlsx-Supp_Data_3-Unnamed_119
Caption: Supplementary Data 3Top Correlated Genes
Genes (9): AMZ2, CD55, DIS3L, METRN, NTNG2, RAPH1, RNF146, ROGDI, UHRF1

Column: ncomms12791-s4.xlsx-Supp_Data_3-Unnamed_120
Caption: Supplementary Data 3Top Correlated Genes
Genes (10): ANTKMT, CES2, HSPA12A, KRT83, MKI67, MRPS23, NUP107, UNC13A, USP34, YLPM1

Column: ncomms12791-s4.xlsx-Supp_Data_3-Unnamed_121
Caption: Supplementary Data 3Top Correlated Genes
Genes (10): ASCC1, DDX55, DSN1, MYO1C, RAE1, RNF217, SLC12A9, SLC35E3, SLC39A4, TTC22

Column: ncomms12791-s4.xlsx-Supp_Data_3-Unnamed_122
Caption: Supplementary Data 3Top Correlated Genes
Genes (10): ASAH1, ATF3, ATXN2, CPNE3, CPSF1, CRK, MYH10, NAA25, RAPH1, TRIP6

Column: ncomms12791-s4.xlsx-Supp_Data_3-Unnamed_123
Caption: Supplementary Data 3Top Correlated Genes
Genes (9): ADAM15, ANP32A, ANXA9, KPNA2, PRIM2, RERG, SNX14, SRRT, STRBP

Column: ncomms12791-s4.xlsx-Supp_Data_3-Unnamed_124
Caption: Supplementary Data 3Top Correlated Genes
Genes (10): CROCC, EFNA4, GDF5, GLIS2, GPX8, MRPS31, PRLH, PTCD3, TCEA2, WDHD1

Column: ncomms12791-s4.xlsx-Supp_Data_3-Unnamed_125
Caption: Supplementary Data 3Top Correlated Genes
Genes (10): CCT5, FCSK, IFI6, LRIG1, NIT2, ODAD3, PPP3CC, TCOF1, TWIST1, ZBTB7B

Column: ncomms12791-s4.xlsx-Supp_Data_3-Unnamed_126
Caption: Supplementary Data 3Top Correlated Genes
Genes (9): ACIN1, LDHB, LY6E, MOGAT2, PSME3IP1, RGL3, SPEG, UBE2T, UNC50

Column: ncomms12791-s4.xlsx-Supp_Data_3-Unnamed_127
Caption: Supplementary Data 3Top Correlated Genes
Genes (10): CDH24, DBNDD2, GMPPA, MEGF11, PDZK1IP1, RAD51, RGS17, RIMKLB, SAP30L, USP46

Column: ncomms12791-s4.xlsx-Supp_Data_3-Unnamed_128
Caption: Supplementary Data 3Top Correlated Genes
Genes (10): A2ML1, CGNL1, ENOSF1, GRID2IP, MTRF1L, NDUFB1, NEIL1, TBC1D8B, TCTN3, VCAN

Column: ncomms12791-s4.xlsx-Supp_Data_3-Unnamed_129
Caption: Supplementary Data 3Top Correlated Genes
Genes (10): ALDH18A1, ATXN3, FBXO5, HNRNPUL1, NECAB1, POGZ, RALY, SEC31A, SLC25A17, SORBS2

Column: ncomms12791-s4.xlsx-Supp_Data_3-Unnamed_130
Caption: Supplementary Data 3Top Correlated Genes
Genes (9): CANX, CDC20, IFITM1, KMT5A, RPLP2, SP140L, TRIP11, UBAP2L, UBE2G2

Column: ncomms12791-s4.xlsx-Supp_Data_3-Unnamed_131
Caption: Supplementary Data 3Top Correlated Genes
Genes (10): COX6A1, ELN, LTF, MAML1, PNPLA2, RFC4, TBCCD1, THOC1, THSD4, TNFRSF14

Column: ncomms12791-s4.xlsx-Supp_Data_3-Unnamed_132
Caption: Supplementary Data 3Top Correlated Genes
Genes (10): AUP1, CRACR2B, EIF4EBP3, LMTK3, MARCHF3, NUP188, PLAGL1, POLR2C, VIPR2, WDR91

Column: ncomms12791-s4.xlsx-Supp_Data_3-Unnamed_133
Caption: Supplementary Data 3Top Correlated Genes
Genes (7): CD151, DQX1, FOXM1, HIVEP3, LIN9, MAML2, SPINT1

Column: ncomms12791-s4.xlsx-Supp_Data_3-Unnamed_134
Caption: Supplementary Data 3Top Correlated Genes
Genes (10): ANKS3, CACNA2D2, CCDC57, EDN1, NBPF10, POC1A, RAD51C, TSPAN4, VWA2, ZNF444

Column: ncomms12791-s4.xlsx-Supp_Data_3-Unnamed_135
Caption: Supplementary Data 3Top Correlated Genes
Genes (9): CTNNBL1, EMILIN1, FASN, GANC, GMPS, SLC1A7, TMC5, TMEM115, TUBG2

Column: ncomms12791-s4.xlsx-Supp_Data_3-Unnamed_136
Caption: Supplementary Data 3Top Correlated Genes
Genes (9): ATP13A2, CSDC2, CXXC5, HSPA8, KHK, MCCC2, PURB, RPS6KA1, SKIC3

Column: ncomms12791-s4.xlsx-Supp_Data_3-Unnamed_137
Caption: Supplementary Data 3Top Correlated Genes
Genes (10): ESRRG, EYA2, MRPL2, NAV1, NCKIPSD, SKA3, TPP1, TRIP13, UBP1, USHBP1

Column: ncomms12791-s4.xlsx-Supp_Data_3-Unnamed_138
Caption: Supplementary Data 3Top Correlated Genes
Genes (10): ABTB2, CELSR3, CUL7, DEK, IPO9, NEK4, SLC5A1, SRPK1, TAF10, TBP

Column: ncomms12791-s4.xlsx-Supp_Data_3-Unnamed_139
Caption: Supplementary Data 3Top Correlated Genes
Genes (10): ACIN1, ADAMTS2, ATP5F1D, BRI3, CAPS, FANCC, FBXO9, HR, KLRG2, SHISA4

Column: ncomms12791-s4.xlsx-Supp_Data_3-Unnamed_140
Caption: Supplementary Data 3Top Correlated Genes
Genes (10): CCNT1, CDH24, CPAP, CSF1R, GPR37L1, IARS1, MIDN, MSL3, MYO3B, TCF12

Column: ncomms12791-s4.xlsx-Supp_Data_3-Unnamed_141
Caption: Supplementary Data 3Top Correlated Genes
Genes (9): ARTN, CIRBP, DCAF16, EFHC1, INTS3, NEMP1, PHEX, PISD, SLC5A6

Column: ncomms12791-s4.xlsx-Supp_Data_3-Unnamed_142
Caption: Supplementary Data 3Top Correlated Genes
Genes (8): COX11, KHNYN, MRTFB, PSMC6, SLC27A3, SPC25, ST3GAL3, ZNG1A

Column: ncomms12791-s4.xlsx-Supp_Data_3-Unnamed_143
Caption: Supplementary Data 3Top Correlated Genes
Genes (10): ANKRD37, FDPS, GNA12, KDM4A, PFN1, PHLDB1, PRKDC, PRMT7, STYX, TEP1

Column: ncomms12791-s4.xlsx-Supp_Data_3-Unnamed_144
Caption: Supplementary Data 3Top Correlated Genes
Genes (9): AMDHD1, COL16A1, COQ4, FAAH, GXYLT2, NFIX, OSBPL7, TMEM183A, XPO5

Column: ncomms12791-s4.xlsx-Supp_Data_3-Unnamed_145
Caption: Supplementary Data 3Top Correlated Genes
Genes (10): ANKRD30A, CSE1L, CSGALNACT1, EGF, MTERF2, PARP10, PDE6B, PEF1, TMEM181, UBE2G2

Column: ncomms12791-s4.xlsx-Supp_Data_3-Unnamed_146
Caption: Supplementary Data 3Top Correlated Genes
Genes (7): EHMT1, KCTD1, MYL5, NBEAL1, PLEC, PPP2R3B, RAB24

Column: ncomms12791-s4.xlsx-Supp_Data_3-Unnamed_147
Caption: Supplementary Data 3Top Correlated Genes
Genes (9): ARFGAP1, ATP6V1H, CDC25C, EMG1, EPPK1, ITGA7, RASSF1, UBE2I, ZFHX4

Column: ncomms12791-s4.xlsx-Supp_Data_3-Unnamed_148
Caption: Supplementary Data 3Top Correlated Genes
Genes (9): ARL5A, FBLIM1, MAPK14, PXDN, SPAG5, STT3A, TUSC2, VAMP2, ZNF837

Column: ncomms12791-s4.xlsx-Supp_Data_3-Unnamed_149
Caption: Supplementary Data 3Top Correlated Genes
Genes (10): ALDOC, CCDC51, DLG4, FAM111B, GATA6, MAPK13, METTL3, TMEM120B, TMEM82, UBE2K
